Gene lists read by software from the paper's tables and supplementary files (Rummagene). Names were converted to human gene symbols, whatever the organism studied; row order is not kept.

Genes (9): BRD2 BTNL9 FLOT1 PSMB8 PSMB9 RING1 RXRB TAP2 TNXB
Column: DataSheet2.xlsx-SuppTab2-Unnamed_1
Caption: Click here for additional data file

Genes (8): BRD2 BTNL9 FLOT1 PSMB8 RING1 RXRB TAP2 TNXB
Column: DataSheet2.xlsx-SuppTab5-Unnamed_1
Caption: Click here for additional data file

Genes (107): ABCF1 ABHD16A AGPAT1 AIF1 APOM ATAT1 ATF6B ATP6V1G2 B3GALT4 BAG6 BRD2 C2 C4A C4B C6orf136 CCHCR1 CD1B CD1C CFB CLIC1 COL11A2 CSNK2B CYP21A2 DAXX DDAH2 DDR1 DDX39B DHX16 DXO EGFL8 EHMT2 FKBPL FLOT1 FOXG1 GABBR1 GNL1 GPANK1 GPSM3 GTF2H4 HLA-A HLA-B HLA-C HLA-DMA HLA-DPA1 HLA-DPB1 HLA-DQA1 HLA-DQA2 HLA-DQB1 HLA-DQB2 HLA-DRA HLA-DRB1 HLA-DRB5 HSD17B8 IER3 KIFC1 LSM2 LST1 LTA LTB LY6G6C LY6G6F MDC1 MOG MPIG6B MRPS18B NELFE NEU1 NFKBIL1 NOTCH4 NRM PBX2 PFDN6 POLR1H POU5F1 PPP1R10 PPP1R11 PPP1R18 PPT2 PRRC2A PRRT1 PSMB8 PSMB9 RGL2 RING1 RNF39 RNF5 RPP21 RPS18 RXRB SAPCD1 SKIC2 SLC39A7 SLC44A4 TAP1 TAP2 TAPBP TCF19 TNF TNXB TUBB VARS1 VPS52 VWA7 WDR46 WHR1 ZBTB12 ZBTB22
Column: DataSheet2.xlsx-SuppTab9-Unnamed_2
Caption: Click here for additional data file

Genes (111): ABCF1 ABHD16A AGPAT1 AIF1 APOM ATAT1 ATF6B ATP6V1G2 B3GALT4 BAG6 BRD2 BTN1A1 BTN2A2 BTN3A1 C2 C4A C4B CCHCR1 CFB CLIC1 COL11A2 CSNK2B CYP21A2 DAXX DDAH2 DDR1 DHX16 DXO EGFL8 EHMT2 FKBPL FLOT1 GABBR1 GNL1 GPANK1 GPSM3 GTF2H4 H2AC1 H2BC13 HLA-A HLA-B HLA-C HLA-DPA1 HLA-DPB1 HLA-DQA1 HLA-DQA2 HLA-DQB1 HLA-DQB2 HLA-DRA HLA-DRB1 HLA-DRB5 HSD17B8 IER3 KIFC1 LSM2 LST1 LTA LTB LY6G6C LY6G6F MDC1 MPIG6B MRPS18B NELFE NEU1 NFKBIL1 NOTCH4 NRM PBX2 PFDN6 POU5F1 PPP1R10 PPP1R11 PPP1R18 PPT2 PRRC2A PRRT1 PSMB8 PSMB9 RGL2 RING1 RNF39 RNF5 RPP21 RPS18 RXRB SAPCD1 SKIC2 SLC39A7 SLC44A4 TAP1 TAP2 TAPBP TCF19 TNF TNXB TRIM10 TRIM15 TRIM26 TRIM31 TRIM38 TRIM39 TRIM40 TUBB VARS2 VPS52 VWA7 WDR46 WHR1 ZBTB12 ZBTB22
Column: DataSheet2.xlsx-SuppTab12-Supplementary_Table_12_Orthology_between_known_human_MHC_genes_and_genes_in_four_other_amniotes_contained_in_the_Ensembl_comparative_genomics_database; DataSheet2.xlsx-SuppTab12-Unnamed_1
Caption: Click here for additional data file

Paper: PMC9679377
